Paper: PMC8504143
Source: Rummagene, which extracts columns of genes from supplementary tables. Genes are given as human symbols even where the study used another organism, and not in the table's order.

Column: CAC2-41-1049-s007.docx-3-Gene
Caption: Supplementary information  Click here for additional data file
Genes (9): ADRB1 ADRB3 CD44 CHGA CHGB KRT8 MACC1 MMP9 SYP
